Paper: PMC10967143
Gene lists read by software from the paper's tables and supplementary files (Rummagene). Names were converted to human gene symbols, whatever the organism studied; row order is not kept.

Column: JCMM-28-e18119.nxml-TABLE_1-Gene_symbol
Genes (51): ADCY1, BSND, CABP2, CDH23, CIB2, CLDN14, ELMOD3, EPS8L2, ESPN, ESRRB, GAB1, GIPC3, GJB2, GREB1L, GRXCR1, GRXCR2, HGF, ILDR1, KARS1, LHFPL5, LOXHD1, LRTOMT, MARVELD2, MET, MSRB3, MYO15A, MYO6, NARS2, OTOA, OTOF, PCDH15, PDZD7, PJVK, PPIP5K2, PTPRQ, RDX, S1PR2, SERPINB6, SIX5, SLC26A4, STX4, TBC1D24, TECTA, TMC1, TMEM132E, TMIE, TMPRSS3, TPRN, TRIOBP, USH1C, WHRN

Column: JCMM-28-e18119.nxml-TABLE_1-DFN_locus
Genes (41): ADCY1, BSND, CABP2, CIB2, CLDN14, ELMOD3, ESPN, GJB2, GRXCR1, GRXCR2, HGF, ILDR1, KARS1, LHFPL5, LOXHD1, LRTOMT, MARVELD2, MET, MSRB3, MYO15A, MYO6, NARS2, NDP, OTOA, OTOF, PCDH15, PDZD7, PJVK, PPIP5K2, PTPRQ, RDX, S1PR2, SERPINB6, SLC26A4, TBC1D24, TECTA, TMEM132E, TPRN, TRIOBP, USH1C, WHRN

Column: JCMM-28-e18119-s001.xlsx-Annotation-MyList; JCMM-28-e18119-s001.xlsx-Annotation-Gene_Symbol
Genes (49): ADCY1, BSND, CABP2, CDH23, CIB2, CLDN14, ELMOD3, EPS8L2, ESPN, ESRRB, GAB1, GIPC3, GJB2, GRXCR1, GRXCR2, HGF, ILDR1, KARS1, LHFPL5, LOXHD1, LRTOMT, MARVELD2, MET, MSRB3, MYO15A, MYO6, NARS2, OTOA, OTOF, PCDH15, PDZD7, PJVK, PPIP5K2, PTPRQ, RDX, S1PR2, SERPINB6, SLC26A4, STX4, TBC1D24, TECTA, TMC1, TMEM132E, TMIE, TMPRSS3, TPRN, TRIOBP, USH1C, WHRN

Column: JCMM-28-e18119-s001.xlsx-51_genes_list-GJB2
Genes (49): ADCY1, BSND, CABP2, CDH23, CIB2, CLDN14, ELMOD3, EPS8L2, ESPN, ESRRB, GAB1, GIPC3, GRXCR1, GRXCR2, HGF, ILDR1, KARS1, LHFPL5, LOXHD1, LRTOMT, MARVELD2, MET, MSRB3, MYO15A, MYO6, NARS2, OTOA, OTOF, PCDH15, PDZD7, PJVK, PPIP5K2, PTPRQ, RDX, S1PR2, SERPINB6, SIX5, SLC26A4, STX4, TBC1D24, TECTA, TMC1, TMEM132E, TMIE, TMPRSS3, TPRN, TRIOBP, USH1C, WHRN

Column: JCMM-28-e18119-s001.xlsx-51_genes_list-GJB2_1
Genes (47): ADCY1, BSND, CABP2, CDH23, CIB2, CLDN14, ELMOD3, EPS8L2, ESPN, ESRRB, GAB1, GIPC3, GRXCR1, GRXCR2, HGF, ILDR1, KARS1, LHFPL5, LOXHD1, LRTOMT, MARVELD2, MSRB3, MYO15A, MYO6, NARS2, OTOA, OTOF, PCDH15, PDZD7, PJVK, PPIP5K2, PTPRQ, RDX, S1PR2, SERPINB6, SLC26A4, STX4, TBC1D24, TECTA, TMC1, TMEM132E, TMIE, TMPRSS3, TPRN, TRIOBP, USH1C, WHRN
